Paper: PMC11066069
Source: Rummagene, which extracts columns of genes from supplementary tables. Genes are given as human symbols even where the study used another organism, and not in the table's order.

Column: 41598_2024_56078_MOESM4_ESM.xlsx-Down_KEGG-Genes
Genes (18): CLDN8, ABCB11, SFRP1, EDN3, HSD3B2, KRT20, ALPI, BMP3, FABP1, SCNN1B, ANPEP, UGT1A10, AKR1B10, GCNT3, SLC6A19, GCG, CA2, GREM2

Column: 41598_2024_56078_MOESM6_ESM.xlsx-Supplementary_Table_S2-Supplementary_Table_S2_A_list_of_continuously_up-regulated_DEGs_and_their_statistics
Genes (20): MMP1, ETV4, GRIN2D, ALKAL1, CLDN1, CXCL8, CST1, DPEP1, FOXQ1, MMP3, COL10A1, MMP7, CEMIP, CLDN2, INHBA, ADAM12, CTHRC1, CDH3, COL11A1, KRT80

Column: 41598_2024_56078_MOESM6_ESM.xlsx-Supplementary_Table_S3-Supplementary_Table_S3_A_list_of_continuously_down-regulated_DEGs_and_their_statistics
Genes (73): CLCA1, GPR15, SCNN1B, CA4, SLC26A3, ADH1C, CA2, TMEM72, PADI2, HEPACAM2, KRT20, CD177, ZG16, ADH1B, GUCA2B, EDN3, HHLA2, GCNT3, CEACAM7, SPIB, JCHAIN, HSD17B2, SLC6A19, SCARA5, ALPI, PCSK1N, SFRP1, GCG, FCGBP, B4GALNT2, ADAMDEC1, MT1M, UGT1A10, B3GALT5, PYY, STMN2, AKAP19, OTOP2, VSTM2A, SLC26A2, CLDN8, TRPM6, HSD3B2, MS4A12, ABCB11, PKIB, CHP2, LYPD8, C11orf86, BTNL8, ANPEP, B3GALT1, CLCA4, GREM2, CA1, TMIGD1, AKR1B10, CA7, FABP1, BMP3, TMEM236, LOC102723407, SLC17A4, BEST4, ABCG2, CHGA, AQP8, SLC4A4, PLAC8, CWH43, GUCA2A, SLC30A10, ABCA8
